Paper: PMC8025927
Source: Rummagene, which extracts columns of genes from supplementary tables. Genes are given as human symbols even where the study used another organism, and not in the table's order.

Column: fcell-09-654028.nxml--Protein_gene
Caption: The function of HDACs during oocyte maturation are summarized in **Table 1**  Role of HDAC in oocyte development and maturationHDAC1HDAC2HDAC3HDAC6HDAC8HDAC11SIRT1SIRT2SIRT3SIRT6
Genes (10): HDAC1, HDAC11, HDAC2, HDAC3, HDAC6, HDAC8, SIRT1, SIRT2, SIRT3, SIRT6
